Paper: PMC2695040
Source: Rummagene, which extracts columns of genes from supplementary tables. Genes are given as human symbols even where the study used another organism, and not in the table's order.

Column: vetres-40-23.nxml--Gene
Caption: of several APP in the following tissues: tracheobronchial lymph nodes, spleen, tonsils, and leukocytes (**Tab. II**)  Extrahepatic and hepatic expression of APP and IL-6 ± standard error of the mean. The mean value of the 10 infected animals is shown relative to the 5 control animals as described in Materials and methodsAGPALBAPOA1CRPFIBHpPigMAPSAA2TFTTRIL-6
Genes (9): CRP, FBL, ATP5MK, TF, APOA1, TTR, ALB, IL6, SAA2
